Paper: PMC12175422
Gene lists read by software from the paper's tables and supplementary files (Rummagene). Names were converted to human gene symbols, whatever the organism studied; row order is not kept.

Column: 13048_2025_Article_1714.nxml-Table_1-Gene
Genes (42): AMH, AMHR2, ATM, BMP15, BNC1, CPEB3, CYP19A1, DMC1, EIF4ENIF1, ERCC6, ESR1, FANCA, FANCL, FIGLA, FMN2, FMR1, FOXL2, FOXO3, FSHR, GDF9, HFM1, HROB, KHDRBS1, LHX8, MCM8, MCM9, MEIOSIN, NBN, NOBOX, NR5A1, NUP107, PGRMC1, POLR3H, PSMC3IP, REC8, SALL4, SOHLH1, STAG3, SYCE1, TMCO1, WT1, XRCC2
